Paper: PMC3607593
Source: Rummagene, which extracts columns of genes from supplementary tables. Genes are given as human symbols even where the study used another organism, and not in the table's order.

Column: pone.0058766.pdf-2-Nearest
Genes (18): ASH2L, BRSK1, EXO1, FNDC4, FSHB, HELQ, MPPED2, NLRP11, POLG, PRIM1, PRRC2A, RHBDL2, SOX1, SYCP2L, TDRD3, TLK1, TMEM150B, UIMC1
